Source: Rummagene, which extracts columns of genes from supplementary tables. Genes are given as human symbols even where the study used another organism, and not in the table's order.

Genes (35): PIK3CA, HDAC4, NFIX, PCDH19, PDHA1, SCN1A, CREBBP, COL2A1, ZEB2, RAI1, ASXL3, TCF4, GNAO1, SOX2, EEF1A2, CHAMP1, SCN8A, SMARCA4, MATN3, UBE3A, HDAC8, PCGF2, KAT6A, SCN2A, KANSL1, CBL, SETD5, KCNH1, ARID1A, TGFBR1, DYNC1H1, SOX10, ZBTB20, DDX3X, PURA
Column: 41467_2019_11059_MOESM3_ESM.xlsx-Supplementary_Data1-Gene
Caption: Validation of PZM candidates was performed using PCR amplification followed by Illumina MiSeq (**2**)  Supplementary Data 2

Paper: PMC6611863
